Paper: PMC10224850
Gene lists read by software from the paper's tables and supplementary files (Rummagene). Names were converted to human gene symbols, whatever the organism studied; row order is not kept.

Column: 10549_2023_6956_MOESM1_ESM.docx-3-SYMBOL
Caption: Supplementary file1 (DOCX 1504 KB)
Genes (9): MMP3, HLA-DQB1, CCR1, RGS4, CCL5, HLA-DQA1, MMP1, IGFBP3, TMEM158
